Paper: PMC10598256
Gene lists read by software from the paper's tables and supplementary files (Rummagene). Names were converted to human gene symbols, whatever the organism studied; row order is not kept.

Column: CNR2-6-e1883.nxml--IHC_marker
Genes (9): CD34 SMN1 KRT7 BCL2 WT1 PTPRC FLI1 CD99 ENO2
